Paper: PMC10806171
Gene lists read by software from the paper's tables and supplementary files (Rummagene). Names were converted to human gene symbols, whatever the organism studied; row order is not kept.

Column: fimmu-14-1320475.nxml-Table_2-Target
Genes (5): APP, F13A1, PPBP, SRC, VCL
